Paper: PMC5283687
Gene lists read by software from the paper's tables and supplementary files (Rummagene). Names were converted to human gene symbols, whatever the organism studied; row order is not kept.

Column: pone.0170953.s005.xlsx-76_high_NTC_genes_COAD-Gene_Symbol
Caption: to promote Epitelial-to-Mesenchymal Transition (EMT) and metastatic cell transformation [43], see Fig 8 and **S5 Table**  76 COAD-specific genes associated with elevated NTC in the avg-metric and their GO enrichment terms.(XLSX)  Click here for additional data file
Genes (73): ABLIM1 ARC BDNF CBLL1 CDH3 CDH5 CGNL1 CLIP4 COL1A1 CTNNA1 CXCL16 CXCL8 DCP1A EMX2 EN2 EPHB1 EPHB2 ETV4 EVX1 EZH1 FBLN5 FOXC1 GDF2 GLI2 GPI GPNMB GTF3A HES1 HES4 IL1RN ITGB4 JUP LTBR MACROH2A1 MMP3 MMP7 MTDH MUSK MYF5 NAT2 NKX1-1 NKX6-2 NOX5 OR10J5 PRSS1 PTGDR RAB11A SEMA3B SOX11 SOX12 SOX18 SYNPR TBX10 TBX15 TBX18 TBX22 TCF3 TCF4 TENM1 TENM2 TENM3 UBR4 WNT1 WNT16 WNT2 WNT2B WNT4 WNT5A WNT5B WNT7A WNT7B ZBTB33 ZNF536

Column: pone.0170953.s005.xlsx-76_high_NTC_genes_COAD-Ensembl
Genes (70): ABLIM1 ARC BDNF CBLL1 CDH3 CDH5 CGNL1 CLIP4 COL1A1 CTNNA1 CXCL16 CXCL8 DCP1A EMX2 EN2 EPHB1 EPHB2 ETV4 EVX1 EZH1 FBLN5 FOXC1 GLI2 GPI GPNMB GTF3A HES1 HES4 IL1RN ITGB4 JUP LTBR MACROH2A1 MMP3 MMP7 MTDH MUSK MYF5 NAT2 NKX6-2 OR10J5 PRSS1 PTGDR RAB11A SEMA3B SOX11 SOX12 SOX18 SYNPR TBX10 TBX15 TBX18 TBX22 TCF3 TCF4 TENM1 TENM2 TENM3 UBR4 WNT1 WNT16 WNT2 WNT2B WNT4 WNT5A WNT5B WNT7A WNT7B ZBTB33 ZNF536

Column: pone.0170953.s005.xlsx-GO_CC-GO_id
Genes (70): ABLIM1 ARC BDNF CBLL1 CDH3 CDH5 CGNL1 COL1A1 CTNNA1 CXCL16 CXCL8 EDC4 EMX2 EN2 EPHB1 EPHB2 ETV4 EVX1 EZH1 FBLN5 FOXC1 GLI2 GPI GPNMB GTF3A HES1 HES4 IL1RN ITGB4 JUP KIF7 MACROH2A1 MMP3 MMP7 MTDH MUSK MYF5 NAT2 NKX1-1 NKX6-2 NOX5 OR10J5 PRSS1 PTGDR RAB11A SOX11 SOX12 SOX18 SYNPR TBX10 TBX15 TBX18 TBX22 TCF3 TCF4 TENM1 TENM2 TENM3 UBR4 WNT1 WNT16 WNT2 WNT2B WNT4 WNT5A WNT5B WNT7A WNT7B ZBTB33 ZNF536

Column: pone.0170953.s005.xlsx-KEGG-KEGG_Id
Genes (24): ABLIM1 COL1A1 CTNNA1 CXCL8 EPHB1 EPHB2 ETV4 GLI2 ITGB4 JUP LTBR MMP3 MMP7 PRSS1 TCF3 WNT1 WNT16 WNT2 WNT2B WNT4 WNT5A WNT5B WNT7A WNT7B

Column: pone.0170953.s006.xlsx-33_genes_from_West2012-Gene_Symbol; pone.0170953.s006.xlsx-33_genes_from_West2012-Ensembl
Caption: hypergeometric test HGT(7018, 90, 33, 12) = 2.6e-15, this overlap is statistically significant, see **S6 Table**  Overlap between 90 common BRCA/COAD/GBM genes with high NTC (see S4 Table) and 33 genes with the high differential entropy in bladder cancer from [31](Suppl.Table.2).(XLSX)  Click here for additional data file
Genes (33): AURKA AURKB CCNB1 CCNB2 CDC20 CDC6 CDCA8 CENPF CSNK2A1 DNAJB1 EIF4E2 ERCC6L GALK1 H1-3 H2AX INCENP KIFC1 LRRC59 MCM10 MCM2 MKI67 MYBL2 NHERF1 NMI NUSAP1 PAK1 PRC1 RRP9 SLC25A10 SPTBN2 TK1 TOLLIP TSR1

Column: pone.0170953.s004.xlsx-90_high_NTC_genes-Gene_Symbol; pone.0170953.s004.xlsx-90_high_NTC_genes-Ensembl
Caption: replication, cellular stress response and other cancer related functional categories, see Fig 7 and **S4 Table**  90 common BRCA/COAD/GBM genes associated with elevated NTC and their GO enrichment terms.(XLSX)  Click here for additional data file
Genes (90): ANAPC7 ATRIP AURKA AURKB BIRC5 BORA BRCA1 BRCA2 BUB1 BUB1B CCNA2 CCNB1 CCNE2 CDC20 CDC25B CDC25C CDC45 CDC6 CDCA5 CDCA8 CDK1 CDK2 CDKN3 CDT1 CENPA CENPE CENPF CENPH CEP78 CHEK1 CHEK2 CKS1B CLSPN DLGAP5 E2F1 E2F5 E2F7 ECT2 ERCC6L FANCA FANCD2 FANCI FBXO5 FOXM1 GTSE1 KIF11 KIF20A KIF23 KIF2C LIG1 LIN9 MAD2L1 MCM10 MCM2 MCM3 MCM6 MCM7 MCM8 NCAPD2 NCAPH NDC80 NEK2 NUSAP1 ORC1 PLK1 PLK4 POLA2 POLD1 POLD2 POLE2 PRC1 PRIM1 PRIM2 PSME4 PTTG1 RACGAP1 RAD54L RBL1 RFC2 RFC4 RFC5 RRM2 SMC2 SMC4 TACC3 TCF3 TIPIN TPX2 UBE2C XRCC2

Column: pone.0170953.s004.xlsx-GO_MF-GO_id
Genes (79): ANAPC7 ATRIP AURKA AURKB BIRC5 BORA BRCA1 BRCA2 BUB1 BUB1B CCNB1 CCNE2 CDC20 CDC25B CDC25C CDC45 CDC6 CDCA5 CDK1 CDK2 CDKN3 CDT1 CENPA CENPE CENPF CENPH CHEK1 CHEK2 CKS1B CLSPN DLGAP5 E2F1 E2F5 E2F7 ECT2 ERCC6L FANCD2 FANCI FBXO5 FOXM1 KIF11 KIF20A KIF23 KIF2C LIG1 MAD2L1 MCM10 MCM2 MCM3 MCM6 MCM7 MCM8 NCAPD2 NDC80 NEK2 NUSAP1 ORC1 PLK1 PLK4 POLA2 POLD1 POLD2 POLE2 PRC1 PRIM1 PSME4 PTTG1 RACGAP1 RAD54L RBL1 RFC4 RFC5 RRM2 SMC2 SMC4 TCF3 TPX2 UBE2C XRCC2

Column: pone.0170953.s004.xlsx-KEGG-KEGG_Id
Genes (50): ATRIP AURKA BIRC5 BRCA1 BRCA2 BUB1 BUB1B CCNA2 CCNB1 CCNE2 CDC20 CDC25B CDC25C CDC45 CDC6 CDCA5 CHEK1 CHEK2 E2F1 E2F5 FANCA FANCD2 FANCI FBXO5 GTSE1 KIF23 LIG1 MAD2L1 MCM2 MCM3 MCM6 MCM7 ORC1 PLK1 PLK4 POLA2 POLD1 POLD2 POLE2 PRIM1 PTTG1 RAD54L RBL1 RFC2 RFC4 RFC5 RRM2 TCF3 UBE2C XRCC2
